Gene lists read by software from the paper's tables and supplementary files (Rummagene). Names were converted to human gene symbols, whatever the organism studied; row order is not kept.

Genes (7): LCK, MATN1, MPP2, MPP3, MPP4, NT5C2, PPP1CB
Column: elife-97504-fig2-data1.xlsx-Figure_2F-Table_1; elife-97504-fig5-figsupp2-data1.xlsx-Panel_J-Table_1

Genes (5): MPP2, MPP3, MPP4, PPP1CB, PSMA7
Column: elife-97504-fig3-data1.xlsx-Figure_3E-Table_1; elife-97504-fig5-data1.xlsx-Figure_5D-Table_1; elife-97504-fig5-figsupp2-data1.xlsx-Panel_B-Table_1

Genes (7): MATN1, MPP2, MPP3, MPP4, NT5C2, PPP1CB, PSMA7
Column: elife-97504-fig4-data1.xlsx-Figure_4B-Table_1; elife-97504-fig4-data1.xlsx-Figure_4F-Table_1

Genes (6): MATN1, MPP2, MPP3, MPP4, NT5C2, PSMA7
Column: elife-97504-fig4-figsupp1-data1.xlsx-Panel_B-Table_1

Paper: PMC11620740
